Paper: PMC6184769
Gene lists read by software from the paper's tables and supplementary files (Rummagene). Names were converted to human gene symbols, whatever the organism studied; row order is not kept.

Column: bty372.nxml--Regulators
Caption: REGGAE and most alternative methods, the actual rankings of the different approaches differ extremely. **Table 2**  Top five regulators identified by REGGAE in comparison to other approachesFOXA1GATA3ESR1MYBSPDEF
Genes (5): SPDEF MYB GATA3 ESR1 FOXA1
